Source: Rummagene, which extracts columns of genes from supplementary tables. Genes are given as human symbols even where the study used another organism, and not in the table's order.

Genes (14): CHSY3, CTSK, HYAL3, HS3ST3A1, MANBA, ACP5, HEXA, GAA, EXT1, AGA, ASAH1, ST3GAL2, XYLT1, ARSG
Column: srep43154.nxml--Gene_name
Caption: these 2 of GAG degradation, all revealing modulated activity in transcriptomic analyses, were detected (**Table 1**)  Expression patterns of GAG metabolism- and lysosome-associated genes in 25 μM nimesulide, 100 μM genistein and mixture of them, for 24 h treated HDFa fibroblasts analyzed with microarray and real-time qRT-PCR custom panelGenisteinACP5AGAARSGASAH1CHSY3CTSKEXT1GAAHEXAHS3ST3A1HYAL3MANBAST3GAL2XYLT1

Paper: PMC5327420
